Paper: PMC10210191
Source: Rummagene, which extracts columns of genes from supplementary tables. Genes are given as human symbols even where the study used another organism, and not in the table's order.

Column: ao3c01204.nxml--mix_trial_no; ao3c01204.nxml--Unnamed_1
Caption: Figure 2 shows the cylinder specimen used for testing STS, and **Table 5**  Split Tensile Strengths of HSSCCconcrete designationMF1MF2MF3MA1MA2MA3MC1MC2MC3MC4
Genes (6): FEN1 MC3R MC5R PNMA1 PNMA2 PNMA3
